Paper: PMC8847204
Source: Rummagene, which extracts columns of genes from supplementary tables. Genes are given as human symbols even where the study used another organism, and not in the table's order.

Column: 414_2021_Article_2764.nxml--Gene
Caption: Genetic testing revealed a total of 53 rare protein-altering variants (MAF < 0.**2**)  Investigated cases showing genetic variants with potential relevanceKCNH2SCN5AKCNQ1MYBPC3VCLJUP
Genes (6): JUP MYBPC3 KCNQ1 KCNH2 VCL SCN5A

Column: 414_2021_2764_MOESM1_ESM.xlsx-Supplement_1-Unnamed_1
Caption: Supplementary file1 (XLSX 12.4 kb)
Genes (90): RANGRF CACNB2 MIB1 VCL SCN4B FHL2 LAMA4 TNNT2 CALR3 TMEM43 TNNI3 CACNA2D1 ABCC9 PKP2 DES ANK2 CALM1 ANKRD1 EYA4 JPH2 KCNE2 PDLIM3 PRKAG2 TRDN GPD1L RAF1 LMNA ACTN2 DMD MYBPC3 KCNH2 TMPO ILK KCNQ1 KCNE3 KCNJ5 PLN BAG3 JUP TGFB3 CACNA1C AKAP9 TXNRD2 EMD DSP SGCD FKTN RYR2 NEXN LAMP2 MYPN KCNE1 TPM1 KCND3 TBX5 TCAP CSRP3 MYH6 MYL2 TTN ACTC1 MYLK2 KCNJ8 CRYAB SCN3B TNNC1 LDB3 SCN5A KCNJ2 MYL3 DSG2 NKX2-5 SCN1B CASQ2 PTPN11 GATAD1 DPP6 DTNA SNTA1 PRDM16 HCN4 FXN TTR JAG1 GLA RBM20 MYOZ2 TRPM4 CTF1 CAV3
